Paper: PMC5316357
Source: Rummagene, which extracts columns of genes from supplementary tables. Genes are given as human symbols even where the study used another organism, and not in the table's order.

Column: v1.xml-Table_1-Unnamed_0
Genes (6): CD163 CD4 CD8A IL3RA MPO SDC1
